Paper: PMC12628055
Gene lists read by software from the paper's tables and supplementary files (Rummagene). Names were converted to human gene symbols, whatever the organism studied; row order is not kept.

Column: mmc3.docx-0-Gene_name
Genes (12): BDNF, CDH5, COL4A1, GAP43, GAPDH, MRC1, NOS3, PECAM1, POU5F1, SNAP25, SS18L1, SYP
